Paper: PMC11783997
Gene lists read by software from the paper's tables and supplementary files (Rummagene). Names were converted to human gene symbols, whatever the organism studied; row order is not kept.

Column: Supplementary_Data2.xlsx-Sheet1-Table_SI_Panel_of_82_known_cancer_genes_for_next-generation_sequencing
Genes (71): NOS3, PTEN, CDC5L, XPC, TENT4A, SOD2, UMPS, KRAS, NQO1, C8orf34, ESR2, ERBB4, ABCC4, CDKN2A, STK11, MTOR, TYMS, FOLR3, RRM1, HRAS, SLC29A1, CDA, NCF4, ESR1, DPYD, AKT1, SMAD4, IDH2, VHL, CYP19A1, CBR3, SMO, ABCB1, GALNT14, PIK3CA, CMPK1, MTHFR, ATIC, UGT1A1, GNAS, TPMT, PDGFRA, KDR, GGH, MAP2K1, GSTP1, NT5C2, RAC2, GNAQ, FBXW7, SEMA3C, KIT, EGFR, ATM, GNA11, IDH1, NRAS, DHFR, ERCC1, DYNC2H1, TP53, RB1, APC, CYBA, MTRR, XRCC1, CTNNB1, SLC19A1, DCK, MET, ERBB2

Column: Supplementary_Data4.xlsx-Sheet1-Table_SIII_Gene_summary_for_the_hypertension_group_n_16
Genes (14): FBXW7, RET, SMO, HRAS, ALK, FGFR3, ERBB2, CBR3, UGT1A1, APC, SOD2, CDKN2A, EGFR, TP53

Column: Supplementary_Data5.xlsx-Sheet1-Table_SIV_Gene_summary_for_the_non-hypertension_group_n_48
Genes (26): SOD2, MAP2K1, FGFR3, PDGFRA, DPYD, KRAS, APC, TP53, ERBB2, GNAS, CTNNB1, EGFR, NOTCH1, NOS3, ALK, CYP2D6, FGFR2, NTRK1, ESR1, BRAF, PIK3CA, STK11, RET, KIT, TPMT, RB1

Column: Supplementary_Data6.xlsx-Sheet1-Unnamed_6; Supplementary_Data6.xlsx-Sheet1-Unnamed_16; Supplementary_Data7.xlsx-Sheet1-Table_SVI_Interactions_of_all_mutated_genes; Supplementary_Data7.xlsx-Sheet1-Unnamed_1
Genes (32): TP53, APC, FGFR3, NOS3, FGFR2, FBXW7, PDGFRA, TPMT, KRAS, CTNNB1, CYP2D6, HRAS, UGT1A1, SMO, GNAS, MAP2K1, RB1, ALK, DPYD, CBR3, BRAF, STK11, PIK3CA, ESR1, KIT, EGFR, RET, SOD2, NOTCH1, NTRK1, CDKN2A, ERBB2
